Gene lists read by software from the paper's tables and supplementary files (Rummagene). Names were converted to human gene symbols, whatever the organism studied; row order is not kept.

Genes (25): ACAN, ACTB, AFP, AKT1, ALB, ASGR1, BGLAP, BMP2, CDH1, CDH5, CXCL12, CXCR4, CYP1A2, FN1, GAPDH, HNF4A, IL6, MAPK8, PECAM1, PTK2, RUNX1, RUNX2, STAT3, TTR, VEGFA
Column: mmc1.docx-0-Gene

Paper: PMC10876469
